Gene lists read by software from the paper's tables and supplementary files (Rummagene). Names were converted to human gene symbols, whatever the organism studied; row order is not kept.

Genes (1667): SEPHS1, CCT5, DCTN3, PPP1R14B, LGALS9, RBM14-RBM4, LMNA, NELFCD, NSUN5, EIF3E, UQCRC2, NME1-NME2, STOML2, CAP1, PIM1, CORO1A, ATXN2L, INSIG1, CENPX, TXNRD1, TMBIM6, GHITM, MAEA, H1-2, CEBPA, SMS, GYPC, GOT2, SRSF6, CEP55, SQSTM1, H4C12, WDR46, HNRNPK, BZW1, KLHDC3, ATP5PD, PGAM1, APOBEC3C, CHCHD2, C1orf162, H4C9, ATP1B3, HNRNPAB, GLS, SEC61A1, COPE, YWHAQ, H3C11, BTBD1, H1-10, ITM2B, CDC42, SCCPDH, NDRG1, PCNA, AURKA, SHKBP1, OAF, HSPB1, ST13, MRPS34, USP14, CPSF6, H2BC17, RALY, H2AC15, CD68, HNRNPA2B1, RBM38, CDT1, NDUFA11, MRPS25, FDPS, CBX3, LAMP5, IDH2, RHOG, SRPK1, BCAT2, TUBB4B, PPIL1, ODC1, EBP, UHMK1, MFNG, DBI, UBE2D2, FKBP4, MRPL24, RAB1B, TMEM230, PLEK, EDEM2, ELAVL1, TTC1, TFRC, CAPG, HNRNPL, RBM3, NOLC1, TMEM163, RPL35A, ACTB, INPP5D, KIF22, POP7, TRMT112, RPL23, RPS6KA1, ORAI1, PFN1, DEK, RPL11, SEC13, H2BC14, UBC, EIF4A3, STIP1, NUDT21, RNASE2, RPL27, PHB1, RPA2, IMPDH1, PSMC5, TGFB1, CD55, DYNLRB1, TESC, DDX50, UBB, AHCY, IL32, RBM15B, PRMT2IP, SEPHS2, GRK2, SERF2, RPL13, TPI1, EIF4G1, CITED4, TOMM20, PGLS, TMX2, LDHB, USP54, RPL38, SACK1D, H2AC20, FANCE, SRSF3, PLIN3, MED8, SLC39A7, HSPA9, EXOSC10, H2BC21, CD164, PAICS, HMGN2, HCST, MYD88, DNPH1, IL12RB1, NDUFA7, ILF3, GRINA, NACA, YWHAB, FBXO9, AP2M1, SRSF9, HIGD2A, H3C13, RPL8, TIMM17A, BCOR, KIF14, DCAF13, TMEM183A, ENO1, RTF2, GNAS, GPX4, PALM2AKAP2, NCOA3, LDHA, RPS23, STAB1, FUS, PTTG1, MSH2, ERH, ATAD2, CNPY3, NDUFB10, HEATR1, CCT4, RPL26, SELENOH, RPF1, TMEM123, MCM3, STT3B, F8A1, NONO, MERTK, CACYBP, RPL4, SERPINB6, APEX1, TXNL4A, HMGB2, PEBP1, EMC7, PSMD8, UQCRFS1, RPA1, HSPBP1, BRI3BP, MYL6, UBE2V1, ECHS1, TMEM219, FERMT3, GNS, SH3BGRL3, OLA1, SHE, HSD17B10, CSNK2B, FAM107B, PPT1, CD44, HYPK, RCC1, PHF19, ZNF593, VPS18, KARS1, CEBPZ, GLA, COX7C, HNRNPU, ATP6V0E1, MZT2B, GADD45GIP1, PIGT, ERP44, CAPNS1, H1-0, UBXN1, ARHGEF2, LPCAT2, RPLP0, HSPA5, IGBP1, M6PR, BCAP31, PRKDC, SRP72, YTHDF2, JTB, SMPD4, RRS1, ANXA2, YTHDF1, ETS1, RGS19, SELENOF, MMP27, POLE3, SLC25A5, RPL15, MRPL22, ZDHHC3, ZNF598, H4C4, H2AC4, ARMH1, TRIB3, PTDSS1, PLK1, NSD2, C6orf62, TMEM33, PDIA3, MCEMP1, STMN1, SRRM2, CSGALNACT2, KIF11, GPSM2, MLF2, ANAPC5, GET4, HNRNPM, AK2, NAA15, MCM7, ELAC2, EBPL, H3-3B, DOK3, FH, H1-4, EXOSC4, H2AC14, ARPC5L, ANXA6, ITGB2, CDYL, FRAT2, TFB2M, TMEM106C, LYPLA2, ADPGK, LY6E, HSPE1, LMAN2, DR1, GLUL, SIRPA, NCKAP1L, HSBP1, PGM1, ARPC1B, AP2A1, MICOS13, NRBP1, VIM, MRPL11, TK1, XPO7, SRSF4, AP3D1, TSC22D4, UBE2M, XRCC6, COMMD3-BMI1, VCP, PTBP1, SMARCB1, NDUFS1, CHD4, MYBL2, COX5B, NDUFB4, NSA2, FIS1, HEXB, CALM3, MRPL51, MESD, AGPAT5, ZC3H3, PARK7, NHERF1, UBE2L3, MAGOH, H2AC16, PFDN6, CUTA, MYL12A, FGR, MAD1L1, FLNA, ACP1, LUC7L2, ANP32A, KRTCAP2, ARPC5, PRDX1, MCM4, CYBRD1, VKORC1, CYBA, UQCR10, DERL1, ALYREF, CNOT9, TPSAB1, LGALS12, CALM1, EEF1D, LTAP1, LYL1, S1PR4, ACSL1, TMED2, LSM10, RPS19, RIOX2, NDUFS5, NOP56, MGST3, C11orf58, CCAR2, SND1, EIF3D, SORBS3, CTBP1, UBAP2L, RSL24D1, LRRC59, GNL3, DAD1, VARS1, MARCKSL1, TXN2, TAGLN2, NOL7, FTSJ3, KDELR1, MCL1, GANAB, RPL13A, CCNK, EIF4A1, NEU1, SUMO1, CMTM7, MAD2L2, BRD4, COA4, ABCF2, DPYSL2, UBE2J2, RPL21, THOC7, ADAM10, MYB, TWF2, H3C1, IFITM2, SUMO3, LAGE3, PLIN2, TSPAN14, FUCA2, DDX24, CHMP4B, SRM, RPL27A, RPS27L, EIF4G2, GNB2, THRAP3, EXOC7, VDAC3, ATP6V0B, CLTA, B3GALT6, ABHD17A, MRPS24, EIF5B, MATR3, TASOR, GALNT2, UNG, TOP2A, CKS1B, RPS9, SP3, ETF1, SYNGR2, CHCHD1, IMPA2, COPA, MCM6, NENF, ARHGDIA, VDAC1, COX6B1, LCP1, ZFAND3, LRPPRC, TOMM40, SNRNP70, CENPB, SEC16A, ANKRD10, PLEKHB2, SMC4, NOP58, TARS1, PRMT1, SMC1A, RPSA2, H1-3, H2AC12, AKR7A2, SRGN, DDX17, FAU, SCAMP3, RPN2, PARP1, CIAO2A, RNASET2, SLC16A3, IFT57, RPL28, RPS3, RPL3, NHP2, SLC75A1, LAIR1, TMPO, PLOD1, PPP2CA, TLE3, MEA1, H3C7, LMAN1, TOMM7, PGK1, TPR, BAZ1B, MRPL15, CHI3L1, DARS2, ASF1B, TOP2B, CLN6, SPCS1, ARL8B, PSAP, TNFRSF1A, ARMC6, TMED3, POLR3K, NRDC, ADGRE5, NEDD8, CD63, MIS18A, SULT1A1, HNRNPH1, RAB2A, ATP5PB, LAPTM5, DDX21, SLBP, BCKDK, NDUFA2, GAPDH, MRPS10, SAE1, GET3, MT2A, PRELID1, RPL14, TRAPPC5, ITGA4, TMEM165, ASAH1, EIF3H, ATP5F1B, SF3B3, CYP51A1, STUB1, LASP1, ADRA1D, RPL34, RPS6, RPL41, JPT1, PSMA4, NFYC, MXD3, AURKAIP1, KIFC1, EIF4B, GLB1, XPO1, CERS2, HSP90AA1, PPM1G, TIMM17B, CACUL1, NSMAF, NKG7, ALDH18A1, ACTR2, RPL19, LSM2, TACC3, PSMD6, H4C1, GNAI2, AFF2, CFL1, PPIB, PI4K2B, YWHAG, H3C3, RPL18A, IPO5, NUDC, SUPT16H, NPM3, CDC5L, CDC34, SLC25A37, PSMC6, VAT1, LYAR, H2AC17, VPS35, COL4A2, SON, FIP1L1, MSN, MCM5, HMGB1, FTSJ1, MRPL37, RPS27, RTRAF, NOP53, SDF4, RBM8A, BEX1, OFD1, TALDO1, LARP4B, JUNB, CST3, THOC3, POLD2, GSTO1, RPS7, MRPL43, IRF2BP2, PSMA6, HDGF, MRPL17, MED28, DDX10, PIGU, NDUFB9, TMSB10, NAP1L4, PSMD11, H2AX, PRPF19, RTN3, SF3B5, LPXN, FAM32A, PPIA, EIF3L, GTF2F2, TGOLN2, RILPL2, PSMB6, CLTB, PTMA, SLC25A39, AKIRIN2, LMNB1, ACADVL, CTSD, RPL7L1, CALM2, RPS10, MRPS6, GLO1, MAD2L1, PRCC, ENSA, H4C8, HDAC1, CYB5B, CSNK1A1, RRP1B, HS3ST2, MGAT2, CHCHD10, LSM7, STRAP, TUBB6, MRPL41, EEF2, RPL9, TMEM187, STXBP2, IKZF1, USF2, MTA2, MPC2, BABAM1, PSMB4, EFTUD2, ACAA2, METTL9, SF1, DNAJC10, NFE2L2, EMB, H2AZ1, UQCC5, IKBIP, RAC2, RPS27A, LONP1, RSU1, RPL29, ADGRA2, ACBD6, DDX46, RPS16, COX17, H4C2, RRBP1, XPO5, KIF2C, TRIR, CLEC11A, TMEM70, PLEKHJ1, PSMB1, CCT6A, SF3B6, RPS18, IRAK1, FASN, CAPZB, PIAS1, CSDE1, DDX56, HYOU1, CRTAP, YARS1, CNOT1, SCAMP2, MCM2, SLC35B2, PAQR4, CREG1, NOP16, GSPT1, RRM2, MRFAP1, DCUN1D5, SRP9, CCNB2, PRRC2C, CCL2, APEH, ATP5IF1, OAZ1, RPL39, RAB1A, SNRPC, SLC16A1, ATP6V1F, VBP1, EIF5, NUP210, RPS28, CRCP, HACD3, SQLE, H3C12, REXO2, CSTB, SFPQ, IFI30, UBA1, FKBP8, LSM14A, GAMT, UFC1, MPG, SHOC2, BNIP2, CCNI, PMF1, AFG3L2, UCK2, EMC4, FTL, RAD21, PSME3, PRRC2A, H4C11, BMI1, SHMT2, AASDHPPT, EEF1G, MAN2B1, TM9SF2, MAZ, DIS3, RAB14, TRIP12, UBE2N, SCAND1, S100P, LYZ, RPS24, TPM3, GPI, SERPINB1, NDUFAB1, NOC2L, HNRNPC, HNRNPD, MAIP1, G6PD, H2BC11, SRSF7, PPIF, TIAL1, STAU1, PRC1, HSD17B11, MRPS30, DEF6, H2BC12, HSPH1, LBR, PIN1, DKC1, EFHD2, BOLA3, RPS13, H2BC15, ELOVL5, PRPF31, ELOVL1, ALOX5AP, TIMM23, MYBBP1A, MDH2, TLN1, MBP, IQGAP1, B2M, ID2, COX8A, CSE1L, GABARAP, ILF2, PNRC2, MDH1, CES1, RPS21, SLC3A2, XBP1, SREBF2, CS, GLUD1, RAD23B, HSPA8, AHSA1, RANBP1, COX6A1, XRCC5, MAD2L1BP, IGF2R, EXT2, HADHB, RPS4X, SNX1, BATF, TCEA1, H2AC7, TUFM, MAPRE1, DNAJA2, RFLNB, ATP1A1, TRA2B, H2BC5, DCK, MRPL16, ACOT13, TYMS, SARAF, H3C10, ARPC4, NDUFS2, RAB8A, EIF3F, NAA10, SNRPB, USP39, PYCARD, KXD1, RPP25, HNRNPA3, SF3B4, DDX1, BST2, BANF1, HES6, ZNF609, UBE2I, BOP1, H2AC13, ARL6IP4, UBL4A, PGRMC1, MYCBP2, CTSA, RAVER1, HSP90B1, PNP, ATF4, CSK, TAPBP, RNH1, TMEM59, SNRNP200, PTGES3, CTSB, TFDP1, LRG1, LARP1, UBQLN1, S100A6, BCL2L2-PABPN1, MSH6, PDCD6IP, DYNC1I2, FBXO7, ATP6AP1, ALDOA, TGFBR1, USP1, SQOR, RPL10, ADSS2, IMP3, ATP6V0D1, RPS29, MFSD1, PTPN7, ZNHIT1, ARL6IP1, RPL6, CCPG1, ATP5MC3, PLP2, BSG, CAT, WDR83OS, IFT140, PRKCSH, RBBP7, TUBB, S100A4, FAM174C, RPL10A, H1-5, ICMT, EEF1A1, KCNAB2, COX7A2L, SF3A3, BZW2, P3H1, ZNF770, ARF5, RNASEK, EPRS1, BTF3, IDI1, MRPL34, FIBP, PRDX5, RPS17, RAB7A, NCAPH, EMP3, RPL22, TPM4, DDX5, EMD, CNN2, MRPL3, FDFT1, MTDH, UQCRB, POM121, MORF4L2, PSMA7, DCTPP1, SRP14, NIPA2, MYL12B, YIF1B, SDF2L1, ADI1, NPM1, TOMM6, SRSF5, DNAJA1, KHSRP, CTNNB1, HK2, PSMC2, PRPF38A, RPL37, AHNAK, GPNMB, UBAC2, CLSTN1, LYN, PRDX3, H2BC9, TIMP1, MRPL57, UBASH3B, PSMF1, CSRP1, ATP5MJ, TXNL1, CHTOP, PSMD2, MAPKAPK3, SF3B2, MBNL1, GNG5, TATDN1, PA2G4, REEP4, COPS5, ESYT2, MGAT1, PPM1B, DNAJC8, KPNB1, APP, APMAP, PRR19, SSNA1, NOP14, PABPC1, SNRPD3, LAMP1, IARS1, BLVRB, AURKB, PYURF, ATP5MC2, MOB1A, HP1BP3, HNRNPF, SLC25A24, RAB20, SNRPD2, LRRC58, SLC1A4, H3C4, PSMD1, PRAM1, DHCR24, C8orf33, HAX1, TAF2, XPO6, PKM, CCNA2, GNAI3, RNPS1, CAPZA1, AMD1, TOP1, RUNX1, H2AC6, HADHA, H3C2, CLTC, TRIM27, SSR2, SIGMAR1, TM9SF3, TUBA4A, RHOA, CCDC124, UHRF1, MORF4L1, DLAT, ATG3, CEBPB, ESYT1, COLGALT1, PGD, STK17B, WAS, TCP1, ANXA5, MRPL36, IER3IP1, FTH1, TBCA, RHOU, PSMD13, HLA-A, ADAR, ERI3, PSMB5, STAG2, DDB1, ANPEP, CDA, CD47, PCMT1, PPP3R1, PIK3CD, SLC25A3, CDCA8, YWHAH, CBR1, UBQLN2, DNAJC9, ATP6V0C, FEM1B, PRDX4, H2AC11, TKT, DBF4, GNB1, SET, COTL1, COMMD7, EIF4H, GFI1, TRMT6, ABCF1, HMGA1, RAB5IF, RPS26, MRPL14, H2BC26, KIF5B, GAK, CTSH, SNU13, PRR13, ATP6V1B2, RRM1, BAG1, SNX3, EI24, PSMC1, CCDC12, CDC6, GPATCH4, CCT2, ARL6IP6, UXS1, SNX22, CTSC, CD151, G3BP2, CLEC2B, RNF187, DDX18, HNRNPA1, PHB2, RPS2, CNBP, MTHFD2, UBA52, LTA4H, RPL7A, ALAS1, TMA7, GPX1, ENOSF1, HNRNPUL1, BAG6, TPD52L2, RAC1, MKI67, MRPL2, ACTN4, AP2S1, SGTA, PPP6R1, MYDGF, AGPAT2, PFDN2, C9orf78, MOSPD3, SERP1, PLOD3, RPLP2, PPP1R18, CCZ1B, HCFC1, BCL7B, EBNA1BP2, MTCH1, CCND3, EIF4EBP1, RANGAP1, KIAA2013, KHDRBS1, YWHAE, GSTP1, KEAP1, SSU72, HNRNPDL, DYNC1H1, POLR2E, PYGL, CAPRIN1, POLDIP2, IMPDH2, RNF126, ZFP36L2, DUT, NOP10, SRSF2, CDC42EP3, CCT3, RPL36A-HNRNPH2, WDR83, DPM3, TOMM22, CISD3, TIMM10, DNMT1, TCF25, NCAPG2, EIF3I, APRT, TMEM248, TIMM13, BUB3, ABHD12, VASP, BRI3, METAP2, OXA1L, DYNLL1, CDV3, ARRB2, ENY2, MRPL4, TUBA1A, ARGLU1, KPNA2, WDR43, PPP1CA, ITGA5, KDM1A, MRPL9, CPNE1, RBM14, GBE1, MPC1, FASTKD4, HUWE1, MYC, TSPO, CMPK1, GPS1, RACK1, CDK4, YY1, ATP5PF, S100A11, SASH3, PRTN3, CENPF, PABPC4, ARF1, RBM39, H2BC18, HINT1, FKBP1A, PSMC4, EWSR1, MID1IP1, MRPS18A, CDC37, ABT1, RPL36, SURF4, HMGN1, BRK1, EIF1, TARDBP, H4C5, LLPH, CDCA4, HSP90AB1, ITGA6, SRRM1, APLP2, RUVBL2, RETN, KDM5C, ANP32B, PRICKLE3, RPL24, TMED10, NOB1, FLI1, GRPEL1, PLEC, NPC1, ANXA11, DDOST, PPP1R15B, SMARCC1, NUP62, SCD, DAZAP1, MYO1F, RPS25, P2RY11, ACTG1, YBX1, PCBP1, TAF7, BHLHE40, WDR1, ARID3B, CKAP2, NSUN2, FBL, ZNF324, EID1, UBR7, IDH3B, AIF1, RPS20, ADISSP, RRP36, CCDC167, RPL5, ASRGL1, STMP1, UBE2G1, YME1L1, ARHGEF6, POLE4, SPG21, ACTN1, TNFSF13B, NAA38, NFATC3, ERLIN1, SMAP2, PNO1, GTF2F1, MACROH2A1, SERPINB2, ACLY, CSNK2A1, NDUFB11, MRPS12, CD74, SLC20A1, LSM4, PDAP1, EIF3A, CYC1, PHF5A, AATF, NDUFS6, ACTR3, UQCRC1, GTF2I, NUDT4, ATP5PO, HM13, NUCKS1, PDIA4, EIF5A, LAMTOR4, FARSA, SUMO2, ARPC2, CTDNEP1, ARF4, NAPA, KIF23, ZNF146, ZC3H15, RPS5, EPN1, TUBA1C, CDKN2C, EIF3J, NCOA4, MAP4, RBMX, TPP2, PPP4C, P4HB, WIPF1, GRN, PSMD7, POLR2A, VHL, SRSF1, ALG3, ATP5F1D, MAT2A, SLC39A3, VAMP8, TRAM1, RAD23A, DNM2, NUTF2, SLC7A5, SPN, VDAC2, RPS12, H2BC3, DARS1, HDAC2, UBA2, LGALS1, CXCR4, ZYX, SLC52A2, GLRX5, CST7, SUB1, RPN1, TOMM5, RNPEP, ZNF706, CTSZ, CHSY1, SH3KBP1, HK1, ELOF1, TXNDC12, SLC38A10, MAP2K2, NME1, MAF1, MRPS26, RTN4, MTLN, RBM42, RAE1, CLPP, ENG, PSMD3, ANAPC11, SLC29A1, RPS3A, MYH9, DDX23, SSB, FEN1, PTPN11, CFAP298, ARHGDIB, SERBP1, NDUFC2-KCTD14, COPS2, RAB10, BCLAF1, NCF4, UBE2V2, BYSL, RSL1D1, SLC43A3, RPS15, AIMP2, PRPF8, SOD1, EDEM3, RAB5C, EIF2S2, HIF1A, TLE5, CCT7, SDHC, SELENOK, ESD, TOR3A, U2AF2, B4GALT5, CD93, YWHAZ, HLA-C, CCT8, TSPAN3, RAN, TRAPPC1, ADRM1, PCM1, RNASEH2B, TMEM147, BUB1, EEF1B2, SUMF2, RCC2, COX4I1, SYK, H3-3A, CTNNA3, VAPA, MDM4, PXK, XRN2, PDHA1, ATP2A2, MAPK14, RAP2B, AP1M1, FXYD5, CDK2AP2, STK24, NFKBIA, TPX2, NARS1, HLA-B, H2BC13, EIF3G, RPL36AL, SSRP1, TPT1, SZRD1, OARD1, ATP5MF, TRIM28, MALSU1, PITHD1, PCBP2, PRPF40A, MRTO4, ELANE, GDI2, DDX39A, EIF2S3, H2AC21, MRPL23, G3BP1, BCL2A1, CUL4A, AARS1, HNRNPR, RPS19BP1, RUBCNL, ZNF207, FKBP5, PPP1CC, ARHGAP45, CCNA1, PDIA6, SF3A1, CDKN1B, PTTG1IP, SPI1, CDC20, HSPD1, ARF6, GTF3A, IARS2, AGTRAP, CLIC1, IDH1, TMX1, MCCC2, HIGD1A, DNAJB1, RPL17-C18orf32, RPS8, PRDX6, YIPF4, LYST, RFC2, PPDPF, MRPL12, LRPAP1, UBE2S, AKT1, EMILIN2, CALR, RBBP4, FADS2, TACC1, CTSG, LAMP2, QSOX1, MYADM, ANP32E, NAA50, CRIP1, PAFAH1B3, TMSB4X, NOL11, C1QBP, ETFB, EDF1, SYNCRIP, TMED9, CYCS, EIF6, CD46, CHCHD3, NDUFA13, CANX, DOHH, EZR, LRRC47, MRGBP, ZFAND5, STARD7, MRPS15, ADNP, C15orf61, ALKBH5, SNRPA, DCAF7, H2AC25, CEBPE, MRPL20, ECH1, CCNB1, ATP5F1A, C19orf53, RPSA, RNASE3, JUND, C6orf89, NSFL1C, WDR74, NUCLEOLIN, ITGB1, SLC1A5, DAZAP2, PIK3AP1, CCL5, DMXL2, H4C3, CITED2, DHX9, SRPRB, TOMM70, PCLAF, TUBA1B, GRB2, DEGS1, FCER1G, EIF3B, ARPC3, RNF5, COX5A, OST4, SF3B1, RPLP1, ACOT7, SCARB1, PPP2R1A, COPS3, RPL32, HNRNPA0, NDUFB8, FABP5
Column: 18_2024_5133_MOESM3_ESM.xls-SH2576_peak_anno_merge_2-Unnamed_5

Genes (489): TMEM121B, MMP8, GMDS, HSH2D, NDRG2, KLC2, PIK3CD, SLC44A2, RRM2, IL6, TMEM59L, TMPRSS9, ENTREP3, NMNAT3, RTL8A, CD53, SMAD3, SLC11A1, SERPINB7, CERKL, TPCN1, CRIP1, ARG2, SLC22A15, CERS4, RELA, IL2RB, VAV3, ADA, FLT1, PNPLA7, DSE, SERPINB4, CTSL, HERC6, MAGED1, ADGRA2, LILRB4, CCL3, RASL11A, COLEC12, FSTL1, CASS4, NTRK3, CHRNE, VWF, TCEA2, PTX3, OSM, TPD52L2, GAS2L3, CTNND1, XCR1, FBP1, IFIT1, ALDH4A1, COL1A1, CTSA, FCGR3A, FNDC10, CCL4L2, ESYT1, LDHAL6B, TRMT5, ABCA2, TOP2A, INSR, DIRAS1, POU4F1, HTR2B, CYSLTR2, TESC, UPB1, CBS, IL23A, ACP5, MYEOV, ZFP36L1, TMEM94, MEX3B, IFI44L, SH2B2, FGL2, IFITM10, DNAJC15, BRIP1, ADGRG5, CLEC10A, SAPCD2, PEAK3, ANKEF1, ZNF487, ASS1, REEP6, PCOLCE2, B3GNT8, CDC25B, CD4, CCL7, CD244, PDE2A, SLC29A1, NFE2, STAB1, HSPG2, MVD, TGIF2, NFATC2, LAMA2, ITGA4, UNC5A, EHBP1, CD109, BLNK, PCSK5, RRAS2, AOC2, LPAR4, NEDD4L, DRAXIN, CELSR2, FITM2, MYO10, CASKIN2, IL18R1, ADGRE3, LLGL2, SLC19A2, CA13, APMAP, RAB11FIP4, RASD2, IL36G, SUMF1, RSAD2, KLHL35, LGALS2, IGSF10, PTGES, CR1, EPHB2, OASL, FRMPD2, H3C4, CLIP4, BIN1, AKR1B1, TUBA1A, ZNF273, DACT3, PPIC, ANGPT4, CEACAM3, KL, CRTAM, PELI3, GGT5, PHACTR3, DHRS9, ABLIM3, CLMN, UHRF1, STMN1, IL7R, DRC5, TPX2, CHST13, FAM216B, TRIM31, OSBP2, CFAP45, JUP, RFLNB, BCAR3, NLRP7, GNA11, FCGR1A, ITGB3, CRACDL, CIDEB, BLZF1, TMEM63C, HAGHL, EBF1, PLA2G4E, TSPOAP1, PLVAP, FAM186B, ADAMDEC1, MUC20, GJB2, BHLHE41, UQCC5, CLIP2, ILDR1, MAGEF1, DOCK9, NACC2, REPS2, SYNPO2, CITED4, SERPINB2, SPTBN5, LGMN, NBDY, LINGO3, TFEC, MRAP2, FCRLA, NWD1, ZNF597, JRK, ARHGEF17, BRCA2, PI3, CNTNAP3B, TNXB, ARHGEF25, KIF14, DGKG, MYB, KCNJ15, COL23A1, SYS1, B4GALNT1, N4BP2, SLC30A4, VWA8, PNPT1, FDFT1, CFAP97, OLR1, GNG7, PLCB1, GAS7, CPS1, AP3B2, AOC3, GJA3, ERG28, XAGE1A, ASIC2, SERPINB10, SLC37A3, CCL18, LAMA3, SAP25, RASSF2, KLK10, IL36RN, PSTPIP2, DOT1L, IL17RC, ZNF517, MMP1, DAPK2, SHROOM2, RALGAPA2, NEXN, HERC5, PLK1, ADGRG2, MGAM2, ARHGAP9, PTCRA, DAAM2, CUBN, PARP8, ITIH5, P4HTM, IL21R, FADS2, TLR3, HAVCR1, ITGAL, LTBP2, HESX1, CACNB4, CDC20, ZNF354A, TSEN54, NOD2, ZNF428, CAMK1, MIMS2, EMC10, IGFN1, TCAF2, CST7, DPEP2, IGSF3, CHN1, ADCY9, SELL, MYO15B, CCND2, HTRA4, CCL3L3, OLFML2A, FZD7, ALDOC, STAT4, CCL8, ARNT2, NOTCH3, PXK, S100B, SLC25A48, FADS1, ZNF213, SPINT1, CD59, UNC5CL, SLC26A9, LRRC8D, H3C15, OXCT1, LYZ, THBS1, MAPK3, CCNB2, FOXO1, GPR143, FMN1, CFAP161, COL9A2, TBXA2R, SLC2A6, ACAT2, MPO, ACOD1, PYHIN1, PRKAR2B, C12orf75, PRAM1, FCGR2A, KBTBD11, ACSS2, KITLG, ZNF585B, CHFR, DBP, ITGB2, FNIP2, VANGL2, RGS13, DLX2, CARD14, IFIT2, MLPH, PPP3CA, P2RX5, PILRA, CD300E, DNAJC12, IFNB1, DUSP3, CENPF, CFP, ASRGL1, CD274, FCRLB, KIF2C, GHRL, BCAT1, KCNJ1, SLC39A8, RNF145, SHISA2, CAMK2G, EXT1, USP18, WWC3, PMAIP1, AKNA, ROS1, ISY1-RAB43, PODXL, SLC37A2, ELFN1, PLXND1, S100P, MCM6, S100A3, IFI44, CLEC2D, LRRC32, CAPN5, ATP9A, SPATA12, ATP8B4, PHOSPHO1, PTPRF, BNIP3, FAM117A, CYP4F12, C1R, TNIP3, DNAJB9, CEBPA, GPR157, EDN1, NHS, BCL11A, DLX1, FUT7, BIRC7, DNAAF19, ENTHD1, SMTNL1, MVK, ARHGAP20, KIAA0513, STMN3, PLEKHA4, FZD4, BMP7, TMEM97, IFNL1, ZBTB46, E2F1, TTC39B, ISG20, FOSL1, TSPAN1, TMEM45A, IRF4, CACNA1E, FDPS, CYP51A1, PRR5L, MPND, RIMS3, RHOC, PYROXD2, NXPH4, GIMAP8, NECAB3, SLC25A28, PANX2, ROR2, NCOA7, GGN, HSPA6, CD69, TNFSF13B, IFITM1, PTP4A3, GRIP2, ICAM2, PIM2, RNF130, FOLR3, HEATR9, ERBB4, GNAS, ABCA13, TUBB3, PCDHGB2, GCNT2, PDP2, WDR91, SEMA3G, SLCO4C1, CD52, RASGEF1B, SERPINE2, ECM1, TDRD3, STAP1, FCN1, AHNAK2, BLVRB, RNF125, NCAPG2, CCDC86, OPLAH, RAPGEF5, ESRRB, CHIT1, ATP8B2, TNFSF10, MMP2, C11orf21, CD48, LAMB1, NOS3, H4C15, TBC1D32
Column: 18_2024_5133_MOESM4_ESM.xls-ref_trans_full_table-Table_S6_List_of_mRNAs_that_are_differentially_expressed_detected_by_RNA-seq

Genes (492): ICAM2, NCAPG2, CD4, FAM186B, LPAR4, ZNF585B, SLC25A28, RRAS2, SUMF1, ABCA13, DLX1, KLHL35, DSE, CCL7, GNG7, MVD, SLC37A3, USP18, RAPGEF5, LYZ, CEBPA, MGAM2, SYS1, LLGL2, GNAS, PTP4A3, UHRF1, PTGES, KCNJ15, DOCK9, CTNND1, IFIT2, PSTPIP2, SEMA3G, CHRNE, CACNA1E, CLEC2D, ZNF487, CACNB4, FOLR3, CFAP97, P4HTM, CPS1, RASD2, LILRB4, FCGR2A, HERC5, TPCN1, MMP2, REPS2, SELL, NHS, BHLHE41, SH2B2, H3C15, PODXL, H3C4, MYO15B, JRK, ACSS2, KBTBD11, FCRLA, KLC2, FCN1, HTR2B, GJB2, FMN1, LDHAL6B, TSPAN1, SERPINE2, AKNA, PYHIN1, PPP3CA, IFIT1, TMPRSS9, CHIT1, PLXND1, VANGL2, LAMA3, PCDHGB2, ARNT2, CD274, COLEC12, ATP8B4, PHACTR3, CLIP4, BMP7, MAGED1, ARHGAP9, HERC6, APMAP, MAGEF1, LGMN, CAMK2G, DOT1L, ISY1-RAB43, KL, HSPA6, KLK10, FBP1, CIDEB, RHOC, FOSL1, IGSF3, EPHB2, FSTL1, IFI44, DNAJC15, CARD14, CCL4L2, IFNB1, SPTBN5, TUBA1A, LTBP2, CTSL, PPIC, RELA, SLC19A2, IGSF10, TSEN54, S100A3, TCEA2, IL18R1, PLVAP, ARHGAP20, TRIM31, TNFSF10, CCL8, MPO, TMEM45A, MIMS2, SAPCD2, THBS1, ADGRG5, ISG20, TCAF2, DIRAS1, UNC5CL, CR1, ERG28, LINGO3, CTSA, PMAIP1, HSPG2, AHNAK2, FADS2, C1R, FITM2, OSM, GAS7, PDE2A, MYO10, DRAXIN, CELSR2, TGIF2, FRMPD2, BLNK, N4BP2, CD59, HAGHL, RNF130, PHOSPHO1, SLC22A15, FCGR3A, ANGPT4, MMP8, NEDD4L, CNTNAP3B, OXCT1, ARHGEF17, PANX2, PLCB1, RASGEF1B, IFITM10, OASL, FZD7, ADAMDEC1, CFP, E2F1, PARP8, KIF2C, ACP5, FNIP2, LGALS2, EDN1, UQCC5, BCAT1, IL2RB, GMDS, CCNB2, IL7R, TBC1D32, KCNJ1, EMC10, NCOA7, NDRG2, CD244, VWF, EHBP1, TTC39B, KIF14, SHROOM2, ZNF273, COL9A2, CAMK1, DGKG, PCOLCE2, INSR, CLEC10A, TBXA2R, S100P, CYSLTR2, TMEM59L, ELFN1, RNF145, RASSF2, NFATC2, CUBN, MSANTD3-TMEFF1, PTPRF, DUSP3, STAP1, GNA11, DAAM2, GJA3, FOXO1, CCDC86, MVK, CHFR, TNXB, ZNF213, POU4F1, NOS3, FGL2, ITIH5, PNPLA7, NECAB3, GCNT2, C11orf21, ADGRG2, TMEM94, ATP8B2, FZD4, CASKIN2, FADS1, PEAK3, DBP, AOC2, ZBTB46, EBF1, SYNPO2, ESYT1, DRC5, ABCA2, PTCRA, NFE2, ITGAL, ITGB2, ENTHD1, FAM216B, GPR157, ZNF517, IL17RC, CHST13, ERBB4, CLMN, BRCA2, NOD2, PXK, RALGAPA2, UPB1, HESX1, PNPT1, B3GNT8, NOTCH3, ACOD1, HAVCR1, LRRC8D, CHN1, ENTREP3, COL23A1, VWA8, XAGE1A, MAPK3, TESC, ATP9A, FCGR1A, PLA2G4E, CDC25B, AOC3, CCND2, ZFP36L1, EXT1, XCR1, KIAA0513, ADGRE3, MUC20, ASS1, TFEC, MEX3B, PLK1, IFNL1, STMN3, CYP4F12, SERPINB4, TMEM97, TDRD3, CERS4, DACT3, NXPH4, ZNF428, ILDR1, SPATA12, SERPINB2, FNDC10, CD69, ITGB3, IL36RN, SLC44A2, CEACAM3, B4GALNT1, SERPINB10, PIM2, CCL18, ECM1, FDFT1, WWC3, SLC25A48, CLIP2, LRRC32, SMAD3, ROS1, IGFN1, ITGA4, TUBB3, ADGRA2, OPLAH, RTL8A, ZNF354A, MT-CO3, CD48, ADA, BIRC7, DHRS9, COL1A1, IFI44L, PIK3CD, IL21R, MATR3, SMTNL1, LAMB1, PTX3, SLC26A9, FAM117A, RNF125, FDPS, PI3, CD52, NLRP7, CD53, FUT7, ACAT2, STMN1, GRIP2, CENPF, ARHGEF25, BNIP3, CAPN5, KITLG, NWD1, PRKAR2B, FLT1, TNFSF13B, SLC29A1, DPEP2, WDR91, H4C15, SERPINB7, CYP51A1, TPD52L2, CASS4, BCAR3, MPND, GIMAP8, ZNF597, DNAJC12, SLC37A2, ASIC2, TMEM63C, HEATR9, PELI3, CD109, IFITM1, HSH2D, AKR1B1, MRAP2, CD300E, RIMS3, TSPOAP1, CFAP161, TLR3, IL6, MLPH, GAS2L3, HTRA4, ADCY9, STAT4, MMP1, SLC30A4, CFAP45, TMEM121B, OLFML2A, ALDH4A1, CDC20, TRMT5, VAV3, CRIP1, ESRRB, TNIP3, MYEOV, FCRLB, DNAJB9, SHISA2, IL23A, NEXN, RAB11FIP4, BRIP1, SPINT1, S100B, CRTAM, GPR143, BIN1, LAMA2, PRAM1, MCM6, ROR2, AP3B2, IRF4, MYB, IL36G, SLC11A1, PRR5L, PYROXD2, P2RX5, SLC39A8, OLR1, NACC2, PLEKHA4, TOP2A, BCL11A, CITED4, CST7, DNAAF19, C12orf75, NMNAT3, PDP2, PILRA, ALDOC, PCSK5, ARG2, RSAD2, BLZF1, CERKL, RRM2, DLX2, CBS, DAPK2, REEP6, RASL11A, GGT5, SLC2A6, GGN, SLCO4C1, TPX2, SAP25, NTRK3, GHRL, ASRGL1, OSBP2, RGS13, NBDY, CA13, UNC5A, ABLIM3, CCL3L1, RFLNB, CRACDL, CCL3, BLVRB, STAB1, ANKEF1, JUP
Column: 18_2024_5133_MOESM4_ESM.xls-ref_trans_full_table-Unnamed_1

Genes (47): MYB, ASRGL1, PLK1, TPD52L2, TESC, CCNB2, CDC20, KIF14, FDPS, SERPINB2, SLC29A1, MCM6, RRM2, LYZ, STAB1, GNAS, TNFSF13B, FADS2, ITGB2, UQCC5, UHRF1, CTSA, TOP2A, H3C4, CEBPA, TPX2, ESYT1, PIK3CD, PRAM1, CST7, TUBA1A, ITGA4, BLVRB, APMAP, CITED4, FDFT1, S100P, CENPF, NCAPG2, MATR3, KIF2C, ADGRA2, PXK, CYP51A1, CRIP1, RFLNB, STMN1
Column: 18_2024_5133_MOESM5_ESM.xls-Sheet1-Table_S7_The_Venn_analysis_result_of_the_mRNAs_that_bind_with_FAM76B_Table_S5_and_the_mRNAs_that_are_differentially_expressed_Table_S6

Paper: PMC10904503
